Paper: PMC12088451 (part 3 of 3)
Gene lists read by software from the paper's tables and supplementary files (Rummagene). Names were converted to human gene symbols, whatever the organism studied; row order is not kept.

Column: pnas.2422236122.sd01.xlsx-mo1_bulk-Unnamed_17
Genes (504): ABI3 ACOX1 ACTRT3 ADA ADAM19 ADGRE1 ADGRE2 AKR1A1 AKR1B1 ALDH1A1 ALG3 ALOX15B ALOX5AP ANG AP2A1 APH1B APOL3 ARAP2 ARHGAP1 ARHGAP24 ARHGAP25 ARHGAP9 ARID5B ASB2 ASGR1 ASGR2 ATP1B3 ATP7B BATF3 BCL2A1 BCS1L BICC1 BIRC3 BLVRB BMP2 BST1 C1QA C1QB C1QC C3AR1 CA2 CABP4 CACNA2D3 CACUL1 CALHM6 CALML4 CAMKK1 CARS2 CASP5 CASR CCL3 CCL4 CCL4L1 CCNB3 CCNY CCRL2 CD163 CD1A CD1D CD33 CD36 CD55 CD79B CD83 CD93 CD99 CDC42EP4 CDIP1 CDKN1C CECR2 CERK CES1 CHST7 CIDEB CIRBP CKB CLEC10A CLEC4A CLEC4E CLEC4F CLEC4G CLEC7A CLMB CLMN CMBL CMKLR1 COMT COTL1 CRISPLD2 CROT CRTAP CSF1R CSF3R CTSC CTSL CUEDC2 CUX1 CX3CR1 CXCL16 CYFIP2 CYP1B1 CYP27A1 CYP4F22 CYRIA CYTIP DDX6 DEDD2 DEF8 DENND5A DGKH DHRS4L2 DLC1 DNAJA1 DNAJC10 DRAP1 DYNLT1 DYSF EDEM2 EMB ENTPD1 EPB41L3 ERGIC1 ERMARD ERRFI1 ETHE1 EVL EXOSC5 EZR F13A1 F2RL1 F3 F5 FAM117B FAM20A FBP1 FCER1G FCGR2C FCGR3A FCGR3B FGFRL1 FLNA FLOT1 FLT3 FMNL2 FNIP1 FOLR3 FXYD6 GBP1 GBP2 GBP4 GBP5 GCA GCH1 GCHFR GFM2 GLB1 GLT1D1 GNG2 GPR141 GPR18 GPR20 GPX7 GRK2 GSDME GUCY1B1 HACL2 HADHB HAUS4 HDHD3 HDHD5 HEXA HEXB HEXIM1 HLA-DPA1 HLA-E HMGB2 HMOX1 HNMT HNRNPU HP HSD17B4 HSD17B7 ICAM1 IDH1 IFIH1 IFIT2 IFIT3 IFITM1 IFITM2 IFITM3 IL13RA1 IL21R IL3RA INSIG1 IRF1 IRF8 IRF9 ITGA5 ITGAL ITGAM ITGAX ITGB7 ITLN1 ITSN2 JAML KCTD12 KIAA0513 KLF6 KLRB1 KNDC1 KRAS LAMTOR1 LAT2 LBR LCOR LCP2 LDHB LFNG LGALS2 LILRA5 LILRB1 LILRB2 LIMA1 LIN7A LPCAT1 LPXN LRRFIP1 LTB4R LY6E LY86 LYN LYNX1 LYPD2 MAFB MAP2K6 MARCKSL1 MCEMP1 MED11 MED23 MEGF9 METTL9 MGAT4A MGLL MGST1 MGST2 MICAL2 MID1 MIF4GD MILR1 MINPP1 MLC1 MNDA MPP7 MPST MRAS MRPL34 MRPS6 MS4A4A MS4A6A MS4A7 MSR1 MSRB1 MT1F MT2A MTSS1 MYD88 MYO1G MYO5C NAAA NAGPA NAIP NAP1L1 NBN NCAM1 NCF4 NCR3LG1 NEURL1 NFATC1 NFE2 NFIL3 NFKB2 NFKBIZ NLRP12 NME8 NRBF2 NRG1 NRP1 NRP2 NSMF OGFOD1 OTULINL P2RX1 PADI4 PAG1 PAPSS2 PARP8 PCGF5 PDE4A PDIA5 PECAM1 PFKFB3 PGBD1 PGM2 PHF19 PHTF2 PIK3AP1 PIK3CG PIM2 PLA2G7 PLAAT3 PLAC8 PLAGL2 PLBD1 PLCXD1 PLD3 PLEK PLEKHO2 PLIN2 PLK3 PLPP5 PLVAP PLXNB2 PODXL PON2 POU2F1 POU2F2 PPM1F PRDX2 PRP4K PRR9 PRRG1 PSEN1 PSTPIP1 PTEN PTGDR2 PTGER4 PTGES PTP4A2 PTP4A3 PTPN1 PTPN6 PTPRC PXK QPCT RAB3D RABAC1 RAP1B RAP2C RAPGEF1 RASGEF1B RASSF4 RBP7 RCBTB2 RCVRN REL RELL1 RELT RET RETN RHOC RHOF RHOT1 RINL RNASE2 RNASE3 RNASE4 RNASE6 RNF122 RNF144B RNF149 RNF24 RNF6 RPE RPS19 RRBP1 RSRP1 RTN3 RUNX3 RXFP2 S100A12 S100A8 S100A9 SAMSN1 SAT1 SCIMP SCN1A SEC14L1 SELL SERPINC1 SERPINF1 SETBP1 SEZ6L SGMS2 SGTB SH2D3C SHTN1 SIDT2 SIGLEC10 SIGLEC9 SIRPB2 SLAMF7 SLC15A3 SLC16A1 SLC25A25 SLC28A3 SLC2A1 SLC2A6 SLC2A9 SLC40A1 SLC43A1 SLC44A2 SLC8A1 SLC8B1 SLC9A8 SLCO4A1 SLU7 SMIM3 SNAI1 SNAPC3 SNX9 SOD2 SPACA9 SPARC SPECC1 SPIDR SPN SPRED1 SPRED2 SRC ST3GAL1 ST3GAL5 STK10 STK32B SULT1A1 SWAP70 SYNE3 SYNGR1 SYT1 SYTL1 TACC3 TAGLN TALDO1 TANK TARS1 TBC1D10A TBC1D14 TBC1D8 TCEAL1 TCEAL8 TCF7L2 TCIRG1 TFR2 THBD THBS1 TIAM2 TICAM1 TIMP1 TIPE1 TLR5 TM6SF1 TMEM120B TMEM205 TMEM218 TMEM43 TMEM71 TMEM91 TMTC1 TNF TNFRSF1B TPCN1 TPR TPST1 TRAF1 TRPM2 TSEN34 TST TUBA1B TUBB TXNRD2 UBASH3B UBC UNC119 UROD USP3 UTRN VCAN VMO1 VOPP1 VSIG4 VSTM1 WAC WARS1 WDR82 WSB1 ZBTB7A ZEB2 ZFAND5 ZFAND6 ZFP57 ZMIZ1 ZNF117 ZNF420 ZNFX1 ZSCAN22

Column: pnas.2422236122.sd01.xlsx-mo1_bulk-Unnamed_25
Genes (777): AASS ABCC6 ABCF2 ABHD6 ABI3 ABR ACOX1 ACP2 ACSL1 ADA ADAM19 ADAM28 ADGRE1 ADGRE2 AFF1 AIG1 AKR1A1 AKR1B1 ALDH1A1 ALDH3B1 ALDH6A1 ALOX5AP AMPD2 ANG ANKRD54 AP2A1 ARAP1 ARAP2 ARHGAP12 ARHGAP21 ARHGAP24 ARHGAP25 ARHGAP27 ARHGAP29 ARHGAP4 ARHGAP9 ARHGEF1 ARID5B ARRB1 ASB2 ASGR1 ASGR2 ATAD5 ATG4C ATP1B3 ATP7A ATP7B ATXN2 B4GALT5 BARD1 BAZ2A BBS10 BICC1 BIRC3 BLCAP BLVRB BST1 BTBD10 BTG2 BTN2A1 C10orf105 C10orf95 C15orf62 C1QB C1orf198 C2orf68 C3AR1 C5orf15 C6orf47 CACNA2D3 CACUL1 CALHM2 CAMK2D CAMKK1 CAPG CAPN5 CARS2 CATSPER1 CCDC152 CCDC73 CCDC88C CCL3 CCL3L3 CCL4 CCL4L1 CCNC CCNY CCRL2 CD163 CD1D CD1E CD33 CD36 CD55 CD59 CD79B CD83 CD99 CDADC1 CDC42EP4 CDH23 CDIP1 CDKN1C CDYL2 CENPP CEP41 CERK CERS2 CES1 CFAP58 CGAS CHI3L1 CHP1 CHST15 CHST7 CIRBP CKB CKLF CLCF1 CLDN15 CLDND1 CLEC10A CLEC4A CLEC4E CLEC7A CLMB CLMN CLPP CMTM6 CNPPD1 CNPY2 COA6 COMMD1 COMT CORO1B COTL1 CPEB2 CPM CPSF6 CRBN CREB5 CRIP3 CRISPLD2 CRTAP CSAD CSF1R CSK CSRNP2 CTSC CTSL CUEDC2 CUL9 CUTA CUX1 CX3CR1 CXCL11 CXCL16 CXCL3 CYB5R1 CYFIP2 CYP27A1 CYP2S1 CYRIA CYTH1 CYTH4 CYTIP DAD1 DBT DEDD2 DEF8 DENND4B DENND5A DEPTOR DHPS DHRS4 DHRS4L2 DNAH1 DNAJA1 DNAJC10 DNMBP DOCK10 DPYSL2 DRG2 DTD2 DUSP7 DYNLT1 DYSF E2F2 EBI3 ECH1 EDEM2 EFCAB13 EFHB EFNA5 EGR4 EHD1 EID2B EIF2S3 EIF3M EIF4EBP1 EMB ENTPD1 ERGIC1 ESPL1 ESRP2 ETHE1 EVL F13A1 F2RL1 F3 F5 FADS1 FAM110A FAM117B FAM20A FAM89A FAT3 FBP1 FCGR1A FCGR3A FCGR3B FGFRL1 FLCN FLNA FLT1 FLT3 FLT3LG FMNL2 FOLR2 FOLR3 FPR2 FXYD6 GALE GBP2 GBP4 GBP5 GCH1 GCHFR GEMIN7 GGTA1 GLIPR1L1 GLIPR2 GLRX GLT1D1 GNG2 GNG7 GOLGA7 GPI GPR132 GPR141 GPR174 GPR20 GPX7 GRAMD1A GRAP GRK2 GRK6 GSDME GUCY1B1 HAAO HAUS8 HDAC6 HDDC2 HEG1 HES4 HESX1 HEXA HEXB HEXIM1 HGS HIVEP1 HK3 HLA-DPA1 HLX HMBS HMOX1 HNMT HNRNPLL HOMER3 HP HPSE HS3ST3B1 HSD17B4 HSDL1 HVCN1 ICAM1 ICAM2 IDH1 IDO1 IFI27 IFI30 IFIT2 IFITM1 IFITM2 IFITM3 IFNGR2 IFT20 IL12RB1 IL15 IL18BP IL21R IL3RA IL6 INSIG1 INTS2 IRAG2 IRF1 IRF8 IRF9 IRS2 ISOC1 IST1 ITGAE ITGAL ITGAX ITLN1 ITM2C ITPRID2 JAML JUNB JUP KAT6B KCNE2 KCTD12 KCTD21 KDM4C KIAA0513 KIF21B KLHL12 KLRB1 KMT2C KNDC1 KRAS KRT38 L1TD1 LAMP2 LAMTOR1 LARS1 LASP1 LAT2 LCP2 LDB1 LDHB LFNG LGALS2 LILRA1 LILRA5 LILRB1 LILRB2 LILRB5 LIMD1 LIN7A LPCAT1 LPL LRCH4 LRRC25 LTB4R LY6E LY86 LYN LYNX1 LYPD2 LYRM7 MADD MAFB MANBA MAP2K3 MAP2K6 MAP4K2 MBP MCEMP1 MCOLN1 MED11 MED18 MED23 MEGF9 METTL2A METTL9 MFN2 MGAT1 MGAT4A MGLL MGST1 MGST2 MICAL2 MIF4GD MIGA2 MILR1 MLC1 MNDA MOB3C MON1B MOV10 MPG MPP7 MPST MPV17 MRAS MRPL34 MRTFB MS4A6A MSN MSR1 MSRB1 MT1F MT2A MTF1 MTSS1 MVB12A MYD88 MYO18A MYO1G MYO5C MYOF MYSM1 NAA20 NAAA NAGPA NAIP NANS NAP1L1 NARF NAT10 NBN NBPF12 NCAM1 NCEH1 NCF4 NCOA5 NCR3LG1 NEDD4 NEURL1 NFE2 NFIL3 NFKBIB NFKBIZ NFRKB NLRP12 NPL NR1D1 NR2C1 NRG1 NSMCE4A NSMF NTAQ1 NUP188 NXT1 ODC1 OSBPL11 OTULINL OXSM P2RX1 PADI4 PAG1 PAPSS2 PARL PARP8 PATL1 PCDH12 PCMTD2 PCSK5 PDE4A PDE4D PDGFRB PDIA5 PECAM1 PFKFB3 PFKL PGBD1 PHF19 PHF21A PHLPP2 PHTF2 PIAS4 PIK3AP1 PIK3CG PIP4P2 PKN1 PLAAT3 PLAC8 PLAGL2 PLAU PLBD1 PLCL1 PLCXD1 PLD1 PLEK PLEKHM1 PLEKHO2 PLIN2 PLK3 PLP2 PLPP5 PLXNB2 PNPLA6 PODXL PON2 POU2F2 PPIL4 PPM1F PPP1CC PPP1R17 PPP2R2A PRDX2 PRDX3 PRMT2IP PRR5 PRRG1 PRXL2A PSMB5 PSTPIP1 PTEN PTGDR2 PTGER4 PTGES PTGS2 PTP4A3 PTPN1 PTPN6 PTX3 PXK QPCT QPRT RAB24 RAB31 RAB3D RABAC1 RAD51AP1 RANGRF RAP1B RAP1GAP2 RAP2B RAPGEF1 RASGRP2 RASSF4 RASSF5 RBBP8 RBP7 RCBTB2 RCVRN REL RELL1 RELT RGL1 RGL4 RHOC RIPOR1 RMC1 RNASE2 RNASE3 RNASE4 RNASE6 RNF122 RNF149 RNF213 RP2 RPS6KB2 RPS6KL1 RRAD RRAS RRBP1 RTN3 RTTN RUNX1 RXFP2 RXRA S100A12 S100A8 S100A9 SAMD4A SASH3 SAT1 SAXO4 SCIMP SCN1A SELL SERINC5 SERPINC1 SERPINF1 SET SETBP1 SEZ6L SFMBT2 SFTPD SGCB SGMS2 SGO2 SGTA SH2D1B SH2D3C SH3BP2 SHC1 SHCBP1 SHISA4 SHLD2 SHTN1 SIDT2 SIGLEC10 SIGLEC7 SIPA1L3 SLC16A1 SLC17A9 SLC25A12 SLC25A25 SLC25A3 SLC26A6 SLC2A1 SLC2A6 SLC2A9 SLC35F5 SLC37A1 SLC38A1 SLC39A13 SLC40A1 SLC43A2 SLC44A2 SLC8A1 SLC8B1 SLC9A8 SLCO4A1 SLU7 SMIM14 SMIM19 SMIM29 SMIM3 SNAI1 SNCA SNN SNX3 SNX9 SOCS2 SOD2 SPECC1 SPN SPRED1 SPRED2 SPTSSA SQSTM1 SRC SSH2 ST14 ST3GAL1 ST3GAL5 ST7 STARD5 STK10 STK17B STK38 STOML2 STX10 STYXL1 SULT1A1 SUN2 SVIL SWAP70 SYNGR1 SYNJ1 SYP SYT17 SYTL1 SYTL3 TACC3 TADA2A TAF9B TAGLN TANK TAOK3 TARS1 TBC1D10C TBC1D31 TBC1D32 TBC1D8 TBC1D8B TCEAL8 TCF3 TCF7L2 TCIRG1 TENT5A TFR2 THBD THBS1 TICAM1 TIMCC TIMP1 TIPE1 TLR1 TLR5 TMBIM1 TMC6 TMC8 TMEM205 TMEM218 TMEM63C TMEM71 TMEM91 TMEM97 TMOD1 TMPRSS13 TMTC1 TNF TNFAIP6 TNFRSF14 TNFRSF1B TNFSF15 TNFSF18 TOB2 TOP3B TOR1A TP53BP2 TPCN2 TPRKB TPST1 TRA2B TRAF5 TRAPPC1 TRIM14 TRIM36 TRMT5 TSKS TSLP TSPAN14 TTYH3 TUBB TXN UBASH3B UBC UBE2Z UFL1 UNC119 USF1 USP15 UTRN VAMP2 VAV2 VCAN VCPIP1 VDR VEGFA VMO1 VSIG4 VSTM1 WAC WARS1 WDR1 WDR82 WSB1 XKR8 XRCC1 XYLT1 YBX3 YIF1B ZBTB37 ZBTB4 ZC3H7B ZCCHC14 ZCCHC9 ZDHHC2 ZEB2 ZFAND5 ZFP36 ZFP36L2 ZFP37 ZFP57 ZNF182 ZNF200 ZNF221 ZNF263 ZNF280B ZNF326 ZNF331 ZNF350 ZNF480 ZNF558 ZNF721 ZNF776 ZNF841 ZNF93

Column: pnas.2422236122.sd01.xlsx-mo_int_bulk-Unnamed_1
Genes (10): CERS3 CXCL3 DOCK9 LIF MAGEE1 PLCD3 SOD2 TNFSF15 TRABD2A ZNF610

Column: pnas.2422236122.sd01.xlsx-mo_int_bulk-Unnamed_9
Genes (57): ANKHD1-EIF4EBP3 APOL6 CD207 CDC42BPA CERS3 CFB CLEC2B CXCL2 CXCL3 DOCK9 DYNLT1 EIF2AK2 FAAH2 FBXL18 GANAB HERC5 HIC2 HLX IDUA IFI27 IFI44L IFI6 IFIT1 IFIT2 IFITM1 ISG15 LYSMD4 MAN1C1 MITF PCSK5 PEX11A PIDD1 PIK3R5 PLEKHG3 PPP4R4 QSOX1 RNF144B RPS27L RSAD2 RSRC1 SAMD9 SLC26A2 SLC2A6 SOD2 SP110 TCF12 TMEM8B TNFSF10 TRABD2A VSIG4 XAF1 ZBTB41 ZKSCAN7 ZNF16 ZNF610 ZNF630 ZNF808

Column: pnas.2422236122.sd01.xlsx-mo_int_bulk-Unnamed_17
Genes (59): ACSL1 ASAP3 ATF3 BTG2 CCL2 CCL3 CCL3L3 CCL4L1 CD207 CD55 CD83 CDCA5 CERS3 CFB CLEC7A CXCL2 CXCL3 CXCL8 DNMT3B DOCK9 EDIL3 EREG FHL1 FZD6 HSD3B7 ICAM1 KL LIF MAGEE1 MAPK6 MAST4 MTUS2 NFE2L2 OLR1 OSM PEX11A PFKFB3 PIK3R5 PIM3 PLCD3 PLEK PPP4R4 PTGER2 RGCC SEMA6B SGK1 SLC20A1 SOD2 TAFA2 TMEM156 TMEM8B TNF TNFSF15 TRABD2A TRAF3 TRIB2 ZFP36 ZNF501 ZNF610

Column: pnas.2422236122.sd01.xlsx-mo_int_bulk-Unnamed_25
Genes (170): ACSL1 AKAP10 ANKRD12 APOL3 ARAP1 ARHGAP30 ARMCX3 ASAP3 ATF3 ATF4 ATOSB ATXN7L2 BRD2 BTG2 C4BPA CACYBP CAMKK1 CARD16 CCL3 CCL3L3 CCL4 CCL4L1 CCRL2 CD55 CERS3 CHD7 CHMP4A CLEC2B CLEC7A CSNK1D CXCL1 CXCL2 CXCL3 CXCL8 CYTH4 DAD1 DDT DDTL DOCK9 DOK3 DRAM1 ECE1 EDIL3 EGR2 EIF3A ELL EPAS1 EPB41L4A FCRL1 FDX1 GABARAPL1 GNA15 GOLGA4 GPR35 HCAR3 HIVEP1 HIVEP3 HS3ST1 HSPBAP1 ICAM1 IER3 IFNGR2 IL6ST JUP KANSL3 KCNN4 KL KRIT1 LACTB LIF LMOD3 LMTK1 MAEA MAGEE1 MAPK6 MAT2A MED15 MED29 MFSD2A MGAT1 MITF MLH3 NDUFB3 NDUFB6 NECTIN2 NFKBIB NFKBID NFKBIE NINJ1 NLRC5 NOM1 PDLIM7 PEX11A PFKFB3 PIK3CD PIK3R5 PIM3 PLEC PLEK PLEKHO2 PLIN2 PNRC1 POLR2B PPP1R15A PPP4R4 PTGER2 PTPRN2 RAPH1 RELT RHBDF2 SERPINB9 SET SGK1 SGTA SGTB SHC1 SLC1A3 SLC20A1 SLC2A13 SLC2A6 SLC43A2 SLC9A8 SMAD3 SMG1 SMG5 SMURF1 SOCS3 SOD2 SQSTM1 SRC SRCAP SRRM2 SRSF2 STAB1 STK10 TBC1D2 TBC1D9B TBK1 TCEA3 TCEAL9 TDRD9 TICAM1 TMC6 TNF TNFAIP3 TNIP1 TNS1 TOM1 TPD52L2 TRABD2A TRAF3 TRIM37 TRIP12 TRMT5 UBE2L3 UBN1 UHRF2 UTY WIPI2 WSB1 XBP1 YJU2 ZBTB40 ZC3H12A ZFP36 ZNF287 ZNF417 ZNF610 ZNF646 ZSWIM6

Column: pnas.2422236122.sd01.xlsx-mo2_bulk-Unnamed_1
Genes (139): ACSL1 ACTG1 ADPRHL1 AGO2 ALG10B AQP9 ARAP2 ASPN AUH B3GALT2 BIRC3 BST2 BTG1 BTN2A1 C1orf116 C6orf163 CACUL1 CBLN3 CCL4 CCL4L1 CCNL1 CCRL2 CD300A CD55 CD83 CHD9 CLBA1 CLDN12 CLTRN COL9A3 CRIP3 CTH CXCL2 CXCL8 DNAJA1 DOCK4 DOK2 DRAM1 ECI2 EHHADH EIF2AK2 EREG FAM174B FBXO10 FBXO38 FEM1C FLACC1 GPR75 GPRC5A GPRC5B HBP1 HECTD2 HORMAD1 IFI35 IFI44L IFI6 IFIT1 IFIT3 IFITM1 IFNE IGIP IL12B IL1B ISG15 ITPKB JARID2 KCNAB3 KDM4D LGR4 LIPC LRRC32 LRRC63 LY6E MANEAL MEGF11 MTFR2 MVK MX1 MX2 NAGK NBN NCAPH2 NFE2L2 NFKB2 NFKBIE NHLRC1 NOS2 NREP OAS1 OAS3 OASL PADI2 PAFAH1B1 PCBP3 PDE4B PELI1 PELI2 PLA1A PLEK PLK3 PNPLA8 PSMB9 RBPJ RIPK2 RPGRIP1L RPTN RSAD2 SAMSN1 SCO2 SIN3A SLAIN1 SLC40A1 SLC9A8 SNX9 SOD2 SPINK5 STAT2 STYXL1 SYN2 TBCK TLR2 TNFAIP3 TRIM22 TUBA1B UBE2L6 UCP3 UNC80 USP12 USP18 USP44 USP9Y WWP1 XAF1 ZBP1 ZFHX2 ZNF175 ZNF267 ZNF284 ZNF879

Column: pnas.2422236122.sd01.xlsx-mo2_bulk-Unnamed_9
Genes (670): ABCA7 ABHD15 ABHD17B ABHD2 ABHD6 ABHD8 ACAT1 ACSL1 ADD1 ADGRE1 ADGRE3 ADHFE1 ADPRHL1 AGBL2 AGO1 AHNAK AHSA1 AIM2 AK9 ALDH2 AMER1 ANGPTL1 ANKH ANKRD16 ANKRD22 ANKRD36B AP1B1 AP1G1 AP2M1 APOBEC3A APOBEC3B APOBEC3D APOBEC3G APOBEC3H APOL6 ARAP1 ARFRP1 ARHGAP1 ARHGAP45 ARHGEF10L ARHGEF3 ARID5B ARL6IP1 ARMCX2 ARRB2 ASAP3 ASL ATG2A ATOSB ATP5F1C ATP6V1B2 ATP9B AUH B2M B4GALT1 B4GALT5 BABAM1 BAG6 BATF2 BBS12 BICD2 BLOC1S2 BLVRA BLVRB BLZF1 BORCS8 BST2 BTG1 BTN3A2 BTN3A3 BUD31 C1QA C1QB C1QC C1orf116 C1orf162 C2orf15 C2orf42 C4orf33 C6orf163 CACUL1 CACYBP CADM1 CALHM6 CALM2 CALML4 CAND1 CAPNS2 CARNS1 CASP1 CASP5 CAVIN2 CBR1 CBX6 CCDC69 CCDC90B CCNI CCR1 CCR3 CD300A CD300E CD320 CD44 CD53 CDK18 CDKN1A CDKN1C CDKN2B CDSN CELF1 CERK CFD CFP CHD2 CHD7 CHMP2A CHMP2B CHMP5 CHP1 CHST15 CHST2 CIAO2A CIMAP1B CLBA1 CLEC12A CLEC1A CLEC4E CLECL1 CLIC1 CLIC4 CLTCL1 CLTRN CMPK2 CNBP COA6 COPS5 CRKL CTH CTSB CTSL CWF19L2 CX3CR1 CXCL16 CXCL2 CXCR4 CYB5D2 CYRIB DCPH1 DDB2 DDIT3 DDIT4 DDX11 DDX3X DDX49 DDX60 DDX60L DELE1 DERA DHRS9 DHX8 DNAJC24 DNAJC5 DRAM1 DRAP1 DSG1 DTX3L DYNLT1 EAF2 ECI2 EDC4 EEF1A1 EEF1G EEF2 EIF2AK2 EIF2S3 EIF3F EIF3L EIF4B EIF5 ELF3 EMC7 EMC9 EMP3 ENY2 EOGT EPHB2 EPSTI1 EREG ESYT1 FADS2 FAM107B FAM120A FAM174B FAM53B FANCD2 FANCL FAS FBXO24 FBXO25 FBXO45 FCAR FCGR1A FCGR3B FGL2 FILIP1L FLACC1 FLII FMN2 FMO4 FOXK1 FOXO1 FRMD3 FRMD4B FURIN FYB1 GAB1 GALNT2 GANAB GATAD1 GBP1 GBP4 GBP5 GCKR GCNT1 GDPD1 GET4 GHDC GIMAP4 GIMAP7 GLRX GLRX3 GLTP GLUL GNAI3 GNB4 GNGT2 GOLGA8A GPAA1 GPAM GPBAR1 GPR75 GRAMD1A H3-3B HAVCR2 HECTD2 HERC5 HERC6 HK3 HLA-A HLA-B HLA-C HMGN2 HNRNPA0 HNRNPUL2 HORMAD1 HPGDS HSDL1 HSH2D HSP90AA1 HSPA1L HUWE1 HYI ICAM2 ICAM3 IFI16 IFI27 IFI30 IFI35 IFI44 IFI44L IFI6 IFIH1 IFIT1 IFIT2 IFIT3 IFIT5 IFITM1 IFITM2 IFITM3 IFNE IFT57 IGIP IKZF2 IL1B IMPA2 IMPDH1 INKA1 INO80C INTS12 IP6K1 IRAG1 IRAK3 IRF1 IRF7 IRF8 ISG15 ISG20 ITGAM ITGAX ITPKB JAK3 JARID2 KANK2 KCNIP2 KCNJ13 KCNJ2 KDM4D KIAA0040 KIAA0825 KIAA1958 KIF15 KIF21B KLHDC10 KLHL21 KNL1 KPNB1 KRT10 KRT23 KRT26 LAP3 LARP7 LCP2 LENG1 LGALS3BP LGR4 LILRB4 LIPA LNP1 LPAR6 LPCAT1 LRRC32 LTA4H LY6E LY86 LYSMD1 MAD2L2 MAN2B1 MANEAL MAP2K3 MAP3K7CL MAP3K8 MAP7 MARVELD1 MAVS MED8 MGLL MGME1 MIA3 MIB1 MKNK2 MLC1 MNDA MPP7 MRPL1 MRPL27 MRPS18C MS4A4A MSR1 MSRB3 MTMR14 MVK MX1 MX2 MYH9 MYL12A NAA16 NAGK NAPA NATD1 NCAPH2 NCF4 NCOA7 NEIL2 NEXN NFKB1 NIN NMI NOCT NOPCHAP1 NREP NRIP2 NSFL1C NT5C3A NUB1 NUDC NUDT1 NUP205 OAS1 OAS2 OAS3 OASL OGFOD1 OLFM1 ORMDL3 OTUD3 P2RY8 PABPC1 PABPC3 PABPC4 PADI2 PAFAH1B1 PAPSS2 PARP12 PARP14 PARP9 PDIA3 PDPR PELI1 PELI2 PFKL PHF11 PHKA2 PIK3R5 PKM PLAAT4 PLAC8 PLAG1 PLOD1 PLP2 PLPP6 PLSCR1 PLVAP PML PNPLA6 PNRC1 POLR2A POLR2K POMP POU2F2 PPIB PPM1F PPM1K PPP1R3E PPP1R7 PPP2R5C PPRC1 PRDM10 PRDM15 PRDX3 PREP PRKAR2B PRKCB PRKCD PROS1 PRPF38B PRPF8 PRR13 PRR29 PRR3 PRRC2A PSMA2 PSMA3 PSMA4 PSMA5 PSMA6 PSMA8 PSMB10 PSMB6 PSMB8 PSMB9 PSMD2 PSME1 PSME2 PSTPIP2 PTGES3 PTGR2 PTPRO PWP1 PYCARD PYGB RAB37 RAB8A RACGAP1 RAN RASSF2 RBX1 RFLNB RHBDF2 RIC8A RIGI RIPK3 RNF123 RNF138 RNF144B RPA4 RPGRIP1L RPH3A RPL13A RPL15 RPL3 RPL4 RPL5 RPL6 RPS27L RPS6KA2 RPTN RRAGD RSAD2 RTCB RTP4 SACK1G SAE1 SAMD4A SAMD9 SAMD9L SAMTOR SARNP SCARB2 SCIMP SCO2 SCPEP1 SCUBE2 SDC2 SELL SERPING1 SH3BP2 SHFL SIGLEC1 SIRPA SKAP2 SLC16A4 SLC16A7 SLC25A3 SLC25A5 SLC25A6 SLC2A1 SLC2A11 SLC2A6 SLC31A1 SLC31A2 SLC35B2 SLC35D1 SLC35E2B SLC35E3 SLC37A4 SLC39A9 SLC40A1 SLC43A2 SLC44A2 SLC4A2 SLC6A6 SLC8B1 SNRPC SNX2 SNX20 SNX22 SNX9 SOCS4 SOD2 SP100 SP110 SP140 SPAG16 SPAG8 SPATA6 SPATS2L SPIN3 SPP1 SRA1 SRSF5 SSB SSH2 ST8SIA4 STAT1 STAT2 STAT5A STK11 STOM SUB1 SUGP2 SUMF1 SUMO1 SUPT4H1 SYN2 SYNE2 SYTL5 TAF9 TAGAP TAGLN TAGLN2 TAP1 TARS1 TBL1XR1 TCEAL8 TCN2 TECPR1 TESC TFE3 TGFBI TGOLN2 TKT TLR2 TMC6 TMCO1 TMEM123 TMEM177 TMEM201 TMEM41B TMPRSS5 TNFSF10 TNFSF13B TNFSF4 TNPO3 TOPORS TOR2A TP53I11 TPMT TRAF3 TRAF3IP3 TRANK1 TRAPPC3 TREX1 TRIM21 TRIM22 TRIM38 TRIM5 TSLIG3C TSPO TTI2 TUBA1B TYW1B UBE2K UBE2L3 UBE2L6 UBE2V2 UCHL5 UNC80 USP18 USP19 USP9Y UTP15 VAMP5 VCP VIM VPS13A VPS25 VRK2 VTA1 WARS1 WASF2 WASHC3 WBP1L WDR13 WIPF1 WNK1 WSB1 XAF1 YPEL2 ZBP1 ZBTB16 ZBTB17 ZFHX2 ZFP36L2 ZKSCAN3 ZMAT1 ZMYND8 ZNF281 ZNF285 ZNF34 ZNF354A ZNF436 ZNF442 ZNF546 ZNF585B ZNF721 ZNF76 ZNF780A ZNF799 ZNF850 ZSCAN31

Column: pnas.2422236122.sd01.xlsx-mo2_bulk-Unnamed_17
Genes (196): ABCA1 ACSL1 ACTG1 AGBL2 AHR ANO10 ANXA1 AQP9 ARAP2 ARFGAP3 ARHGAP9 ARID5B ARL14EP ASPN ATF3 ATP2B4 AUH B3GALT2 B4GALT1 BCL2A1 BCL3 BEX1 BIRC3 BTG1 BTG2 BUD13 C1orf116 C6orf163 C9orf40 CACUL1 CAPNS2 CBLN3 CCL3 CCL3L3 CCL4 CCL4L1 CCNL1 CCRL2 CCT3 CD300A CD55 CD83 CDSN CEP170 CLDN12 CLEC1A CLEC7A CRNKL1 CSGALNACT2 CTH CXCL2 CXCL8 DDB2 DDIAS DDIT4 DENR DNAJC13 DNASE2 DUSP10 DUSP2 ECI2 EPB41L5 EREG FBXO10 FCAR FEM1C FILIP1L FMO4 FTH1 G0S2 GPRC5A GRIN3A GSDMB HAPLN3 HBP1 HECTD2 HEXIM1 HIF1A HMOX1 HORMAD1 HSDL1 IBTK ICAM1 IDH3A IFNE IGIP IKZF2 IL1B IRF6 IRF8 ITPRID2 KCNAB3 KCNJ2 KCNN3 KDM4D KLF6 KMT2C LILRA1 LRRC25 LRRC32 LTA4H MANEAL MAP2K6 MAP7 MGAT1 MOB3C MSH6 MSRB3 MVK MXD1 NAMPT NBN NECAP1 NEK11 NFE2L2 NFKB2 NFKBIA NHLRC1 NIN NLRP9 NOAZFP NOS2 NREP OSGIN2 PAFAH1B1 PAG1 PCGF3 PDE4B PDLIM7 PELI1 PFKFB3 PHACTR1 PIM3 PLD6 PLEK PLK2 PLK3 PPP1R9A PRDM1 PRPF40A PSMA8 PTGER4 PTGS2 PTX3 RASGEF1B RBPJ RGS2 RIPK2 RNF144B RPGRIP1L SAMHD1 SAMSN1 SATB2 SIPA1L1 SKAP2 SLC11A2 SLC20A1 SLC31A1 SLC31A2 SLC38A2 SLC46A3 SLC9A8 SLFN5 SLU7 SNX9 SOD2 SPATA9 SPINK5 SQSTM1 ST14 STRIP2 STX11 STYXL1 TAGAP TASL TBCK TIMP1 TLDC2 TLR2 TLR5 TLR7 TMEM218 TNF TNFAIP3 TNFAIP6 TOPORS TUBA1B UBE2B UCP3 UNC80 USF1 USP9Y VMO1 ZNF175 ZNF281 ZNFX1

Column: pnas.2422236122.sd01.xlsx-mo2_bulk-Unnamed_25
Genes (211): ABCA1 ACSL1 ADAMDEC1 ADHFE1 AHR APH1B APOL3 AQP9 ARFGAP3 ARID5B ARL5B ASAP3 ATP5F1C ATPAF1 AUH B3GALT2 B4GALT1 BCAS3 BCL3 BIRC3 BTG2 C1orf116 CACUL1 CACYBP CADM1 CALML4 CBLN3 CCL3 CCL3L3 CCL4 CCL4L1 CCR3 CCRL2 CD14 CD300A CD55 CD83 CD86 CDC42EP2 CFAP298 CHST15 CLEC7A CLEC9A CSNK1D CTH CTSB CUL1 CXCL2 CXCL8 CYBC1 CYRIA DCAF1 DDAH1 DDX21 DNAJA1 DNAJC13 DNAJC28 DOK2 DUSP2 E2F5 ECI2 EPRS1 EREG EYA2 F13A1 FAM120AOS FBLN1 FBXO10 FBXO38 FCAR FCER1A FEM1C FPR2 G0S2 GAPT GCKR GFOD2 GPRC5B HBP1 HEXIM1 HIF1A ICAM1 IDO1 IER3 IGIP IKZF2 IL12B IL15 IL1B IRF8 ITPRID2 JAKMIP3 KANK2 KANSL3 KCNAB3 KCNIP2 KCNJ2 KDM4D KLF6 LACTB LFNG LILRA1 LIPC LNP1 LPCAT1 LRRC32 LRRK2 MEF2A MFAP1 MGAT1 MSR1 MVK MXD1 NAMPT NBN NCBP2 NECAP1 NEIL2 NETO2 NFE2L2 NFKB2 NFKBIA NFKBIE NHLRC1 NINJ1 NREP NUDC OLFM1 ORC1 PAFAH1B1 PDE4B PDLIM7 PELI1 PFKFB3 PHF11 PHF23 PIM3 PLEK POLD4 PPRC1 PRDM1 PRPH2 PSMA8 PTGER4 PTGS2 PTPRE PYCARD RAB23 RASGEF1B RBPJ REV3L RGS2 RIPK2 RNF144B RNF146 RO60 RPA4 RRN3 SAMSN1 SATB2 SELENOW SERTAD1 SGK1 SIN3A SIRPA SKA3 SLAIN1 SLC20A1 SLC25A44 SLC2A1 SLC2A6 SLC35A1 SLC38A1 SLFN12 SLU7 SNX9 SOD2 SPATA9 SQSTM1 STYXL1 SUCLA2 SYTL5 TBC1D32 TBCK THYN1 TIMP1 TLR10 TLR2 TMEM218 TNF TNFAIP3 TNFAIP8 TOPORS TRAF3IP3 TUBA1B UNC80 USF1 USP14 USP9Y WASHC3 WBP1L WSB1 XPNPEP1 ZBTB17 ZNF175 ZNF260 ZNF285 ZNF287 ZNF292 ZNF442 ZNF585B
